Paper: PMC11025630
Source: Rummagene, which extracts columns of genes from supplementary tables. Genes are given as human symbols even where the study used another organism, and not in the table's order.

Column: skae053_suppl_supplementary_table_s1.docx-0-Supplemental_Table_1_Comparison_of_TN_vs_HS_LC-MS_MS_proteomic_analysis_2
Genes (157): ACADL ACO1 ACTR1A ADIPOQ AIMP1 AK1 ALDH7A1 ALDOC AMBP ANXA1 APOC3 ARHGDIA ASPH ATP6V1E1 B2M BDH2 BTF3 C1QB C2 C3 C6 C8A CALD1 CALM1 CDC37 CDK2 CFB CKAP4 CLIC1 CLTA CLU COL18A1 COL1A1 COL2A1 COL6A1 COL6A3 COPE CPN2 CTSB CZIB DDB1 DDOST DNAJA1 EEF1B2 EEF1G EEF2 EHD1 EIF2S3 EIF3J EIF4A1 EML4 EPHX2 ERH ETFA EWSR1 FCN2 FETUB FH FKBP10 FLNB FUS GLA GLUD1 GRHPR GSTA4 HNRNPF HNRNPH1 HNRNPLL HNRNPM HRG HSPE1 HSPH1 HYOU1 ILF3 ITIH3 KHDRBS1 KRT10 KRT2 LAMC1 LASP1 LCP1 LDHA LSM8 LUM MAN2B1 MAPRE1 MYLK MYO1C NECTIN1 NIBAN1 NID2 OGT PDCD5 PDIA4 PEPD PGD PLG PLOD2 PLS3 POLR2G PPP2CB PRDX1 PRELP PRKAR2A PRRC1 PSMA1 PSMB7 PSMD7 PSME3 PZP RAB7A RAC1 RBM4 RCN3 REXO2 ROCK2 RPIA RPL10 RPL23 RPL26 RPL9 RPLP1 RPS11 RPS13 RPS15A RPS19 RPS4X RPS7 RPS8 SAR1A SEC23A SEC61A1 SEC61B SERPING1 SH3BGRL SLC25A5 SNRPC SPON1 SRSF2 SSB SYNPO SYNPO2 TBCB TGFB1 THY1 TPM3 TPM4 TPR TXNL1 UBE2M UBE2NL UBE2V1 UCHL1 UFM1 WHAMM YWHAG ZDBF2

Column: skae053_suppl_supplementary_table_s2.docx-0-Supplemental_Table_2_Comparison_of_PF_vs_HS_LC-MS_MS_proteomic_analysis_2
Genes (295): A2M ABHD14B ACADL ACO1 ACP1 ACTB ACTN1 ACTR1A ACTR2 ADIPOQ AFM AHNAK2 AHSG AIMP1 AK1 ALB ALDH1A2 ALDH6A1 ALDH9A1 ANP32A ANXA1 ANXA5 AP2A1 API5 APOA4 APRT ARCN1 ARHGDIA ARPC1B ARPC4 ASPH ATP5F1B ATP5F1E ATP5MF BDH2 BZW2 C1QBP C2 C5 C8A C8B CACYBP CALD1 CAND1 CAPN1 CAST CBX3 CCAR2 CCT7 CEP192 CHORDC1 CKAP4 CKAP5 CLIC4 CLTA CNDP2 CNPY2 COL12A1 COL18A1 COL1A1 COPA COPB1 CPNE1 CSNK2A1 CTTN CYB5R3 DAP DAZAP1 DBNL DCTN2 DDX39B DDX5 DECR1 DNM1L DYNLL2 EDF1 EEF1A1 EEF1G EFEMP1 EHD1 EHD2 EIF1 EIF1AY EIF2S3 EIF3J EIF4A1 ENO3 ERAP1 ERO1A ETFB FAU FBLN1 FERMT2 FKBP1A FKBP3 FKBP5 FKBP9 FLNA FLNB FST GAA GARS1 GBP1 GLO1 GLUD1 GMPS GOT1 GPC1 GPI GRHPR GSTA4 GUSB H1-0 HDGF HEBP1 HEXA HMGB3 HNRNPD HNRNPF HNRNPH1 HNRNPH3 HNRNPL HP1BP3 HRG HSPA1A HSPA4 HSPD1 HSPE1 HSPH1 HTATSF1 HUWE1 HYOU1 IARS1 IDH1 IDH2 ILF3 IPO5 ITGB1 JCHAIN JPT2 KLK3 KNG1 KRT8 KTN1 LAMB1 LAMC1 LANCL1 LAP3 LASP1 LCP1 LGMN LMNB2 LRP1 LSM8 LUM MAN2B1 MANF MDH1 MIA3 MOB1B MTAP MTREX MYBBP1A MYH10 MYOF NAA10 NANS NASP NCBP1 NDRG1 NECTIN2 NID2 NUCLEOLIN NUMA1 OGT OLFML3 P3H1 P4HA1 PALM2AKAP2 PAPSS2 PBXIP1 PCBP1 PDLIM1 PDLIM5 PEPD PGD PGM1 PITPNB PPM1G PPP2R1A PRELP PREP PRKACA PROC PRP4K PRPF19 PRRC1 PRUNE1 PSMA1 PSMA2 PSMB1 PSMB2 PSMD11 PSMD13 PSMD4 PSMD6 PSMD7 PSME3 PTGES3 PTGFRN PUF60 PYGB QSOX1 RAB18 RAC1 RACK1 RAD23B RAN RARRES1 RCN1 RCN2 RCN3 RHOA ROCK2 RPIA RPL13 RPL15 RPL19 RPL27 RPL36 RPL6 RPLP1 RPS11 RPS15A RPS2 RPS3 RPS4X RPS7 RSL1D1 RTRAF S100A11 SAFB SCARB2 SEC61B SERBP1 SERPIND1 SERPING1 SF3B2 SF3B3 SH3BGRL SMS SNCG SNRNP40 SNRNP70 SNRPA1 SNRPD2 SNX2 SOD3 SPON1 SRP68 SRP72 SSB STRAP SUCLG2 SUMO2 TALDO1 TARDBP TARS1 TBCD TCP1 TECR TGM2 TJP1 TLN2 TMED9 TNS1 TPD52 TPM1 TPM4 TRIM25 TSLIG3B TUFM TXNDC5 TXNL1 U2AF1 UBA1 UBA2 UGP2 UTRN VCL WHAMM XRCC5 YBX1 ZDBF2 ZYX
